Paper: PMC11522319
Gene lists read by software from the paper's tables and supplementary files (Rummagene). Names were converted to human gene symbols, whatever the organism studied; row order is not kept.

Column: 41467_2024_53652_MOESM1_ESM.pdf-26-Parameter
Genes (13): KRT19 KRT10 KRT20 KRT24 KRT26 KRT17 KRT15 KRT25 KRT23 KRT18 KRT14 KRT9 KRT16
